Source: Rummagene, which extracts columns of genes from supplementary tables. Genes are given as human symbols even where the study used another organism, and not in the table's order.

Genes (7): RB1, GAPDH, MMP1, COL1A1, IL6, ELN, CCND1
Column: cln-67-02-135.nxml--Gene
Caption: melting profile evaluation. The primer sequences for quantitative gene expression analysis are shown in **Table 1**  Primer sequences for quantitative real-time RT-PCRGAPDHMMP1IL6CCND1ELNRB1COL1A1

Paper: PMC3275122
